Paper: PMC10078029 (part 2 of 2)
Gene lists read by software from the paper's tables and supplementary files (Rummagene). Names were converted to human gene symbols, whatever the organism studied; row order is not kept.

Column: 41467_2023_37425_MOESM6_ESM.xlsx-4dpi_TREM2_vs_CD163_MRC1-Unnamed_0
Caption: Differential expression analysis of **4**  Supplementary Data 4
Genes (825): UBXN1, ALKBH7, H2AC20, PSMB2, S100A8, RBP4, JAG2, FXYD5, HSP90AA1, SLC46A1, APOC1, MRPS15, PNPLA6, RCSD1, CCL8, TXNIP, LSM6, PSMB10, TTC3, TMA7, SERPINA1, SLC29A1, LAIR1, TBXAS1, NDUFAF8, GSTO1, PEPD, PFAS, TOMM40, RGS1, IRF1, CENPV, RBFA, ITGB2, PNP, RETN, SYNGR2, APOBEC3H, CD47, REEP3, CDC42, TREML1, CD36, TGM2, PGM1, UCP2, PPIB, OAZ1, ITGB7, SYNGR1, GAS6, MYH14, CYB5R3, AKR1B1, ABCA2, TMBIM6, DNMT1, CYBB, CEACAM5, TPPP3, LRP1, APMAP, PROS1, FER1L6, BLVRB, KCNA3, ANPEP, PPARG, WSB1, HACL1, PMP22, CYP2S1, TAF7, SERF2, NRP2, CTSZ, NET1, SLC29A3, GMFG, NPC2, ADI1, STK24, STAC3, MGST3, C1QB, LILRA5, PDLIM7, TNIP1, SIGLEC5, CFLAR, BATF, CLDN7, TCN2, CKB, CYBRD1, PLS3, POLR1D, PPP2R1A, CCR1, NUCKS1, RHOA, ALOX5, CTSC, C1QBP, ENO3, PSMA5, FCGR1A, GRAMD4, PTGDS, IGFLR1, A4GALT, CCL4L1, SEPTIN11, SCAMP2, TMED10, ARHGAP10, NCF2, PSMB9, ATP5MG, NR4A1, ATRAID, DNAJC25, CD52, GALNT12, F13A1, TGFBI, OTULINL, GIMAP4, SRGN, H1-4, CCND3, APH1A, SDHAF4, STAP1, SNRPC, NAPA, VAMP5, YWHAB, ACTN1, NECTIN2, TMEM121, PSTPIP1, LRRFIP1, LITAF, HSD17B11, TMEM176B, LCP1, PDCD4, BTG2, GPX1, FYB1, IFIT3, FNBP1, MYO1G, TNFAIP3, TMEM53, SELENOK, H2AZ1, SCN2A, ABHD2, RETSAT, EXOC5, ODAD3, SLC7A8, S100A4, PAQR8, MOCOS, PSMF1, SELENOT, IL4I1, MPHOSPH6, DPH2, OST4, LGMN, MARCKS, GAPDH, CYSTM1, RGS2, PLD3, CD38, TCF4, CUL5, FDX1, MBD3, SPCS2, KMO, B2M, NUCLEOLIN, MID1IP1, NUDT16, CXCR4, DBNDD2, BRI3, ARRB2, ABCA1, ACO1, TOMM7, DUSP2, GIMAP6, GBA1, CD9, PDIA6, DMAP1, NLRP3, SH3BGRL, MKKS, MTHFD2, FABP5, TYROBP, SH3KBP1, UAP1, PNPLA2, SH3BP5, GIMAP7, ATP5MC2, BTD, ERGIC1, ITGAL, VMO1, MGST1, PDCD2, ARHGAP30, OLR1, STARD3, CSTB, FGL2, APOL6, GPR65, NFU1, TRMT112, DGCR2, ADGRE1, NKG7, SASH3, MMD, ABHD5, MFSD1, RCL1, PYGL, ACBD6, TCF7L2, RGCC, AUP1, DIAPH1, PTPRE, COMT, ZC3H13, TRPV2, TSPAN4, ICAM1, WTAP, RAB11A, ACAD10, CCL18, NEURL3, BBLN, TMEM150B, CD93, ACP5, ATL3, SEMA4A, KCTD10, IL6, MARCKSL1, PREX1, ABI3, AOAH, MTPN, SLC3A2, HK1, CEBPD, SMCO4, EML4, IFNGR2, SELPLG, VASP, GADD45B, CTSD, TIMP1, VIM, IGSF6, RNF130, NDFIP1, CD69, PGK1, TRIR, MCUB, SUB1, H1-0, NAGA, TMEM201, LCP2, COX7A2, UQCC5, SLC38A6, BHLHE40, LHFPL2, TPD52L2, ECM1, SCD, UBASH3B, GNA15, CFD, MGMT, LNPEP, TMEM205, FGR, C3, FCER1G, RNF103, IFI27, CTSH, CLEC2B, ITGA6, CCL2, DCAF6, PSME2, BCL3, SH3BP2, USP36, SLC6A6, DSTN, SELL, NECAP2, ATP1B3, LGALS3, ADGRE2, ANXA7, HEXA, IDO1, SCARB2, RNASE6, SOD2, AKAP9, APOL2, SLC31A2, CD163, RACK1, HEBP1, NCF1, ADAMTSL4, FOS, LIMD2, RARA, ATF3, FUOM, TTYH3, KLF10, PELI1, RHBDD2, POR, PLBD1, SLC11A1, S100A9, MMP2, FHL1, HADH, CHI3L1, OSBPL11, CDC42EP3, SVIL, HM13, SEC31A, CD84, PPM1J, LRRFIP2, ESYT1, YWHAG, H2AC6, ATP10A, MS4A4A, REL, NRIP1, HMOX2, ANXA5, GPR183, SWAP70, PECAM1, SPNS1, NFKBIA, THY1, PPP1R15A, SORL1, REEP5, IFIT2, TFEC, MEF2C, PLA2G2D, BIN2, MPC2, MAFB, NT5C2, BOLA3, APOBEC3A, CST7, PLA2G15, LDLRAP1, EEF1A1, PRCP, BIRC3, CDA, PLAU, PGAM1, PET100, IFNAR2, HIGD2A, DST, HMOX1, TMSB10, HDDC2, CSF3R, NINJ1, SPACA9, FOLR2, HSPA8, BRK1, BST2, ADIPOR2, RDH5, GPD1, CREG1, AKR7A2, HEBP2, TSPAN3, AIG1, NXPE3, RMDN3, TKT, MT2A, MSN, SLC2A5, ELOC, IGFBP7, HCST, AZU1, WFS1, CNN2, IGFBP4, IDH2, SLC2A3, PRELID1, PEBP1, TGOLN2, AWAT2, TAGAP, GLMP, BTG1, ABI1, CACNB4, RAB13, DSE, APEX1, LY86, MATN2, CD37, CXCL3, MCM7, SERP1, ECI1, CD300A, SMPDL3A, APOBEC3D, ZDHHC3, IFI44L, TECR, SNX8, SLC1A5, CKS1B, KCNH7, PTPRCAP, VSIR, CST3, TMEM91, RGS10, LMNA, PLTP, ATP5MJ, TEP1, FLNA, DHCR24, GCA, COX6B2, ZFP36L1, TRAPPC2L, BIN1, ZFP36, RARRES1, TSKS, INF2, CD48, CXCL16, PEA15, NOP10, LIMS1, GPCPD1, KPNB1, RGL1, APIP, UPK3A, IL1B, FTH1, ARHGAP18, SOCS3, SLC37A2, CPVL, CLTC, CLIC4, GPR84, STMND1, GBP3, SLC25A43, COLEC12, CMBL, GALNT1, HEATR1, MYO6, IRF7, ABCG1, GRN, MOB4, NUDT5, RTN3, CD177, CAMLG, LRPAP1, EMC7, DAZAP2, CCL3, MILR1, MARCO, PDLIM1, SAT1, ANKRD12, ITPK1, APOBR, IL10, ATP6V1B2, PRKAR2B, NPL, PDE4B, CSF1R, FCN1, TMED3, UPF3A, CASP1, TNF, MMP9, TIPE2, YBX1, HSPB1, NAAA, DNAJA1, PLBD2, WLS, SERPING1, COXFA4L3, PKIB, ADIPOQ, SHTN1, C1QC, CSRNP1, SARAF, AGA, ANXA2, LDHA, GMCL1, MT1E, CD1D, CBR1, PM20D2, PRTN3, RASGEF1B, BLVRA, SLC35F6, TMEM97, BCL2A1, FABP4, VWA8, PLIN2, AGPAT2, GNB2, GSTM4, ETHE1, HK3, PYCARD, PLAAT3, RAB11FIP1, FUCA1, CLEC4E, RASSF2, ARAP1, HIPK1, DEGS1, APOC2, CTSB, GNPDA1, ADAM17, LSP1, DNASE2, DHRS1, TNFSF13B, ECHDC1, STXBP2, ISG20, STAMBPL1, CYB5A, SCN1B, ATF4, CCL5, TOR3A, CALR, TP53I13, TMEM43, ACTB, STAT6, LAT2, DUSP1, MX2, ADAMDEC1, HBEGF, CXCL8, IRS2, PRKX, LBHD2, IGSF8, LTB, EPSTI1, LIMCH1, ABHD12, ARF4, CALM3, PHLDA3, GLIPR2, SLC39A1, PABPC1, FN1, SPTSSA, PRDX5, TAGLN2, METTL9, OXER1, TIMD4, FTL, HNRNPDL, PIM3, HSBP1, STX12, CAMKK2, CEBPB, HIF1A, CYP27A1, CPM, TMBIM1, ENSA, ATXN10, TTC39B, MYH9, PSMD11, SGMS1, HSPD1, RB1, ST8SIA4, CNRIP1, THBS1, CARD19, ACOT11, SERPINB9, TSPO, SGK1, LAMTOR1, CRIP1, TMEM37, ELOVL5, SH3BP1, CHIT1, ID2, GPD1L, TREM1, KLF6, FPR1, IFI30, S100A6, DOK2, ANXA1, GLIPR1L2, CDH1, SLAMF9, SSH3, ENTPD1, NME2, SLC7A7, MRPS23, CD81, SERPINE1, TNFSF10, POLD2, APP, MGLL, TREM2, PPIA, SNRPB, TPM4, HTRA1, MCEMP1, RAP2B, SP100, TTLL10, ALOX5AP, LCN2, LTA4H, P2RY6, CMTM1, FLOT1, TCEAL9, EIF2B3, CORO1A, ZNF22, CKLF, ACTN4, VAPA, ECHS1, ADAP2, TUBA1A, VDAC1, ARHGEF28, PARVB, APOE, GPAM, CD86, BATF3, FOSB, NR1H3, NEK6, SYPL1, IER3, SGPL1, ADA, LYAR, PPDPF, SNRPA1, VSIG4, PSMA6, SDC3, MRC1, STAB1, NR4A2, FFAR4, PADI2, G0S2, DDIT4, CYB561A3, LAMP1, CLEC7A, MPP1, IRF8, SERPINB10, IL1RN, JUNB, TFPI, PLAUR, LTC4S, PMAIP1, ARL5A, CHPT1, AIM2, CXCL10, RNF167, IQSEC1, OSM, IL10RA, FCGR2B, EGR1, BAX, TGFBR1, MAOA, SSR2, POLR2E, FPR3, MTHFD1L, QSOX1, MPZL1, SMIM29, LILRB4, NEDD9, ANP32B, CD274, GZMB, GPNMB, SLAMF7, EMP3, CD82, TAPBP, RASSF4, VAMP8, ID3, SMC6, TUSC3, CMAS, IFNB1, FBXO9, MTCH2, EIF4A2, CAMP, B3GNT5, CD101, AP1S2, MINK1, ITGAX, PLEKHB2, GSAP, ISG15, CMTM3, UBB, CD14, MS4A6A, PLEKHO1, CDKN1A, FAM89A, EZR, IFNGR1, CTSL, RELB, CD80, ALDH3B1, COLGALT1

Column: 41467_2023_37425_MOESM6_ESM.xlsx-4dpi_CD163_MRC1-_vs_CD163_MRC1-Unnamed_0
Caption: Differential expression analysis of **4**  Supplementary Data 4
Genes (1215): CIRSR, MKKS, DAZAP2, ENO3, IL1B, PAQR8, CDA, SCN1B, TGFBR2, ATF4, FFAR4, FAM177A1, PGLS, FHL1, PTPRCAP, COPRS, CDH1, BACE1, SELENOK, CSTB, BAG4, DBNDD2, SEMA4D, UPP1, IFIT3, STAT3, TFPI, MPC2, RTL8C, DDHD1, CASP5, SLC38A1, FLNA, B2M, DOP1B, GPSM3, PGM1, STX3, ALKBH7, EWSR1, CTSZ, PIM3, PPP2R1A, TMEM256, WASHC3, MMP14, COXFA4L3, MPZL1, FXYD5, STAMBPL1, PIGT, NMRK1, CAPZB, GIMAP7, CCNI, CLIC4, TMEM91, CLEC4A, TMEM176B, AKIRIN2, APBB1IP, CXCL10, OST4, ANXA5, SERINC1, OLR1, VCAN, ABCG1, GPBP1, CUL1, B3GNT5, SPINT1, MYDGF, PSMD3, GALNS, NPTN, PRNP, MCM7, FBXO7, TIPE2, MGST1, FABP5, TIMD4, SLC2A3, CMTM1, ADAMTSL5, MARVELD1, COX4I1, ACBD6, PNPLA2, FGL2, IDH1, PSMB9, ZC3H13, HSH2D, SLC7A7, KRAS, PRDX6, RAC2, SLC38A10, GLIPR1L2, MICAL1, SPATS2L, MRPS21, TIMM8B, PGK1, HIF1A, PARVB, FAM89A, RNF145, EXOC5, MARCO, OSM, TAF7, GTF2B, REEP3, CEBPZOS, AXL, COMMD1, PML, UCHL3, PHLDA3, MCL1, TRIR, TREM2, CTSH, CLEC4E, MTHFD2, BAX, RTCB, BBLN, GSTO1, LPGAT1, PLAAT4, BID, SMCO4, MGST3, SLC1A5, SUB1, DDX60, APOE, OAS3, GLIPR2, PECAM1, TNFRSF12A, DHRS1, ITGAX, MPST, CTBP2, NXPE3, PLD3, SCGB3A1, MTHFD1L, CCL18, ANG, PDSS1, FAU, GSTP1, TRIM5, CD4, LAMTOR5, SCP2, SERPING1, TMEM97, ARID5A, SLC29A1, VMO1, KCNH7, PROS1, CD3E, GPD1, HMOX2, CST7, SHISA5, CD86, ATP6AP1, TMEM53, DEDD2, MOSPD3, SLC43A3, NINJ1, ABR, CXCL3, MYH9, CUL5, PHF11, CCL2, CKS1B, SEC31A, DDX39A, COMT, HADHA, DECR2, TFEC, HOPX, FAM120A, PLEKHO1, SP100, RTN3, LY86, NIT2, ALDH1A1, IRF1, PLTP, LPL, CD1D, MDH2, NME2, FAM20C, LIMK1, ANKRD12, TREM1, ISG15, CSDE1, ACER3, P2RY13, DNMT1, PYGB, PATL1, LYN, ANTKMT, CHCHD10, RTP4, TYROBP, FPR3, F13A1, RTN4, YWHAB, TSPAN3, CHMP5, SDHA, ARF1, FAM162A, SHTN1, FYB1, MPP1, MOB4, GNPTAB, PABPC1, TTC39B, CEP85, MORC3, EIF2AK2, SNRPC, RASSF2, TPGS1, HACL1, AKAP9, RAB5C, PLOD1, EFHD2, LAMP1, FOS, TUSC3, BCL2A1, IGSF8, LMNA, ACOT11, CD101, LYAR, RNASE4, CLEC12A, PARVG, TMEM43, ARL5A, PKIB, SERP1, MKRN1, PSMB8, DIAPH1, LAMTOR4, GIMAP6, IFI44L, ANP32B, IFIT2, RNF213, MTHFD1, CTNNA1, HEATR1, NET1, FER1L6, RCSD1, AKR1C1, SH3KBP1, IFIT1, PLA2G4C, PRKAR2B, GPR65, JAK1, ANXA3, ITGB7, PLEK, SLC43A2, ADA, SH3BP1, DCAF6, SMCHD1, PSMB10, MEF2C, TMEM14B, PPDPF, UBE2B, TNFAIP3, SSH3, RETN, LITAF, HACD4, UBE2D3, ANTXR2, SLC31A2, CLUH, SIAH2, STOM, SCIMP, MMP2, GOLIM4, APOBEC3D, MARCKS, GAA, BATF3, NLRP3, M6PR, SPCS2, SCARB1, DST, SPNS1, BOLA3, RASGEF1B, KCTD10, LSM2, PRKX, NT5C2, GLUL, MDM2, CD274, CASP4, RNF115, CD52, NFU1, SKIL, S100A8, PANK2, FCGR2B, ESYT1, CD9, RGS10, BAZ1A, APMAP, GSTZ1, CNN2, LSM6, CDC42, METTL9, BRK1, PPARG, DHRS9, NUCB1, NDUFV1, CALR, CREM, CD163, TANK, CSF2RB, RHOH, MIMS2, SCARB2, STMND1, CITED2, ABCC3, ABHD2, SWAP70, NAAA, KTN1, SLC6A6, PNPLA7, UBE2L6, HMGA1, SGMS2, ANPEP, EPHX1, STX12, SLC25A3, TNFRSF1B, HDDC2, UBB, COX6C, EGR1, MRPL17, ATF3, FCGR1A, CD81, CDC42SE1, MSRB1, CD68, VIM, RNF167, LDLRAP1, PTGS2, UPF3A, ZFP36, CNDP1, CD38, SLC46A1, FOLR2, TPD52L2, VKORC1L1, GPR34, RELA, ATP5PD, MAP1LC3A, IFI44, ADAP2, TXNDC17, NHERF1, SLC38A5, EXOSC5, YWHAG, PPIA, IGSF6, SMC6, PRR13, CDK2AP2, MID1IP1, CHI3L1, BHLHE40, TNFSF10, LCN2, MBD3, ABHD5, HSD17B14, GPCPD1, GNA13, PSMF1, TRIM25, DRAM1, H2AZ1, CFP, FOSB, RNF19B, PHPT1, CPEB4, TP53I13, CFLAR, SERF2, TBCC, COX7A1, IRF2, MYO1G, AP2S1, SLAMF9, AIG1, PM20D2, GSDMD, KRT10, TGOLN2, TMBIM6, VMP1, DYNLT1, ARGLU1, CYB561A3, ASAH1, TLR4, PPP1R18, ENSA, CD82, NR4A1, CLDN7, SHFL, RAB22A, PELI1, ACSL1, ETS2, DBNL, CLIC1, NPL, CD59, GABARAPL1, TPM4, PIK3AP1, FDX1, ECI1, WLS, LTA4H, SOCS3, POLR2E, ARF6, ECHS1, ITPK1, ERGIC1, ELF1, H1-4, NAPRT, CDC26, ARHGEF28, AHNAK2, TIMP1, LST1, DDRGK1, RNF13, CRYL1, GANAB, SYK, CARD19, ABI3, EMB, AKR7A2, SPACA9, PLAC8, SUMF1, ANAPC13, NOL12, IFNGR2, HSD17B4, ATOX1, NOP10, KLF10, SNX5, TMEM86A, MRPS18C, EPSTI1, GADD45B, RIPK2, PNRC2, ERP44, CCDC50, KLF6, PLAUR, ATP5MC2, MTCH2, ARHGAP30, ZNFX1, HERC5, ELK3, ETFB, FCER1G, PTPN1, CMPK2, GZMB, SMIM29, PZP, MAFB, DDX60L, MRC1, MRPS34, ITGAL, CGAS, CST3, EHD1, HK3, IFI16, PLEKHB2, BUD31, MMD, UQCC2, RGCC, MIF, CHPT1, LTB, HIPK1, METAP2, MAP1LC3B, ITGA6, SEPTIN8, IRF9, PXN, BST2, CCL3, HNRNPDL, OASL, PEPD, IRF7, RALA, TRAFD1, S100A9, GDE1, HACD1, MGLL, CD48, SCD, ERO1A, GSN, TAGLN2, MT2A, MARCKSL1, XBP1, STX11, R3HDM4, CCL8, PCYOX1, GDI1, RAB13, FBXO9, CYB5R3, APEX1, ITGB1, IFI27, HEBP2, TAGAP, UNC93B1, ADAMTSL4, PLBD1, MRPS23, SH3BGRL, ADA2, VWA8, FLOT1, GPD1L, LILRA5, ZSCAN18, RSAD2, MT1E, SLC16A3, PEBP1, CHIT1, ID2, HSD17B12, SPTAN1, CTSB, GPR183, PTGDS, UBASH3B, SELPLG, CEACAM5, POLR1D, NAA38, DNAJA1, RABGAP1L, CYSTM1, MANF, SAT2, LRPAP1, ISCA1, THY1, CHD1, IRF2BP2, DCXR, LCP2, RGS1, ISG20, NTAN1, KCNA3, NUDT3, RTF2, BZW1, RNASE6, C1QBP, SLC3A2, LBHD2, HSPA8, MAP3K8, EIF4A2, CSK, SERPINA1, CTSD, PSMA6, BCAP31, FNBP1, TWF2, CPQ, RELB, PRDX4, RGL3, TSC22D4, CFD, PDE4B, PGS1, C1QC, AGPAT2, CD74, SERPINB1, H2BC12, APOL2, RAB27A, COX7A2, AKR1B1, ATP5PF, NDUFA1, PSMB5, PSTPIP1, SNRPA1, PREX1, FIG4, CD177, ECM1, PPP4C, MATN2, ACTB, RBFA, TUT7, BACH1, RMDN3, PPP1R35, IFNB1, MINK1, CDC42EP3, DDIT3, ATP5F1D, SGK1, REL, ACTN1, NUB1, CXCR4, OGT, SELL, CAMKK2, NDUFB3, LIMD2, TNFSF8, NDUFAF8, QDPR, PSMA5, PTPRE, CPVL, YPEL3, NBN, TCN2, BCL3, PCGF5, BIRC3, DERL2, KPNB1, SP140, PYGL, DEK, TMEM121, ANXA4, CYBB, SPCS3, CYRIB, HIGD2A, HINT2, CLEC2B, CCL4L1, COX6B1, PEA15, CRIP1, ARL11, H2AC6, ZC3HAV1, HCLS1, PPIB, RAB8A, S100A6, GBP3, GLB1, HVCN1, LDHA, CD151, BRI3, IGBP1, GNS, IL15RA, NUDT16, RHOA, LAT2, DNPEP, PPP1R12A, FTH1, APOBEC3A, GMCL1, RGS19, IL1RN, OAS1, NCOA7, TUBB6, MSR1, IFI30, ST3GAL4, GPX4, ECHDC1, ADAR, NIBAN1, ARHGAP18, CCRL2, VSIR, BTD, VAMP8, LSP1, CTBS, SCAMP2, FBXW5, TNFRSF10A, SMARCA5, IER3, APP, CSF1R, TNFAIP6, STK4, GNG11, NADK, TUBA1A, G0S2, LIMCH1, SELENOT, TOP1, RSRP1, MSRB2, PLS3, BTN2A2, TMEM123, SEPTIN7, SLCO2B1, IL2RG, PDLIM1, TMEM140, HADH, CSF3R, EVI2B, SVIP, ADIPOQ, AP2M1, HM13, RGS2, COLEC12, HMGN3, CYP27A1, CSRNP1, TMEM201, APBB3, HNRNPF, IFIT5, CDKN1A, EMP3, CMAS, ZNF267, PFAS, CLTC, DDIT4, SERPINB9, TMEM258, VAMP5, HTRA1, BATF, NDUFB2, MRPL23, UQCRH, TRPV2, SCPEP1, PARP14, SLC25A37, SRGN, TCEAL8, AZU1, ACAD10, PXMP4, LGMN, VAMP3, TNFSF13B, RHBDD2, LIMK2, TSKS, TMEM59L, PDIA6, EAPP, TRAPPC2L, SORBS3, TTC3, IL6R, PCBP1, ATP5MC3, SOD2, IFI35, ANP32E, SORT1, NAPA, RNF149, CD63, NFKBIE, SH3BP2, LRRFIP1, CCNL1, ACADS, DAB2, MRPS15, OAS2, SEC14L1, CKLF, ATG3, OGDH, IFNAR2, POLD4, STAP1, SRRM2, SLFN5, RHOG, HSBP1, CAT, CPM, ATP5MG, ACVRL1, GSTK1, CMBL, CXCL11, DBI, CTSL, PSMD13, MIER1, DUSP1, SIL1, MS4A7, ZFP36L1, CACNB4, CNP, CXCL16, ABTB1, DNASE2B, PRDX1, XRN1, DSE, AIM2, GSTM4, CCDC88A, GIMAP4, FN1, MBOAT7, CTSA, EIF4EBP1, CYTH4, INSIG1, VAPA, MOCOS, TOMM40, STK24, DUSP2, TXNRD1, HNMT, RTN1, CD44, RNF130, CD164, BTG1, AWAT2, GALNT12, MYO6, ZDHHC3, MBD2, CD46, ATG12, SRSF11, KLF2, ATP1B1, MOV10, TRIM22, PDCD4, SSR2, ADIPOR2, COX7C, PMAIP1, SDC2, RACK1, TTLL10, PSMG4, CENPV, ZNF24, TPPP3, BZW2, CISH, NDUFB8, SVIL, ATP5IF1, ALOX5, SRI, TNF, NRP2, CSRP1, INF2, REEP5, WTAP, BLVRA, RAB11FIP1, SQSTM1, LAMB2, PRKCB, PDCD5, CXCL8, HMGN4, TMEM150B, PNPLA6, MX1, CALM3, VAT1, PPP4R2, CD300A, PLEKHJ1, PPM1J, KYNU, WIPF1, CAMP, MS4A6A, IL6, PRXL2A, COLGALT1, CORO1A, RCL1, TCEAL9, NMI, NRIP1, MTPN, NECAP2, MYH14, TRAM1, CERS5, KCTD14, SMAP2, DFFA, GPX1, HMOX1, N4BP1, FERMT3, LAMTOR1, TECR, SPI1, GAPDH, SMYD2, ATP5F1A, ADI1, RILPL2, LIMS1, ID3, RETSAT, PIK3CD, MBD4, GALNT1, C3, RALB, PSME2, PRKCSH, SEMA4A, DHX58, ANXA1, USO1, MTARC2, GPNMB, GM2A, AKR1A1, TLR2, CBX3, DTX3L, FLVCR2, CD69, CD83, PSMD11, APOBEC3H, IL10RA, GLRX, SAMD9, CYRIA, DSTN, KMT2E, IRS2, SERPINE1, HCST, NFKB1, UROD, TRMT112, TNIP1, ST8SIA4, SERPINB10, NDUFAB1, SNRPB, RESF1, TREX1, ZC3H10, STXBP2, CZIB, STAT2, A4GALT, MSN, LIN7B, VDAC1, MED10, NFKBIA, MCEMP1, LRRFIP2, SLC39A1, ARF4, STAT1, TKT, S100A11, ATP6V1B2, SRSF5, ELOC, SUPT4H1, CARHSP1, NAMPT, PLA2G15, APOC2, ATP1B3, DHDH, ACP5, SOD1, PSME1, LAP3, BCAR3, ARAP1, FUOM, XRN2, LRP1, MGMT, ABCA2, CD36, PPP1R15A, GBP7, TAPBPL, NT5DC1, LIPA, MXD1, MILR1, RDH5, SMARCC1, EPC1, COTL1, POLD2, APOC1, NUDT5, KLHDC8B, PLAAT3, FOSL2, IDO1, RRP36, IGFLR1, SH3BP5, HERC6, PCBD1, PGAM1, ANXA7, VSIG4, ATP5MJ, GPAM, RBCK1, RIGI, SAMD9L, PYCARD, SON, RNF103, QSOX1, SDCBP, MX2, SCN2A, ICAM3, RBP4, CMTM6, TCF7L2, NSA2, ACTN4, FABP4, NDRG1, PPIC, JUNB, CEBPD, TEP1, GPR84, YWHAH, RBM8A, APIP, RASSF4, DOK2, YBX1, TPP1, HEXB, EIF4G2, C1QB, SLC39A8, XAF1, WFS1, CASP1, ADH5, ACOT13, MYO1C, LCK, CEP170, ANXA2, CCR1, PTAFR, SAT1, ATL3, DHCR24, ACO1, FARP1, DGAT2, SDF2L1, APOL6, NKG7, ODAD3, MPHOSPH6, GAS7, PTPN2, SP110, PTPMT1, FMNL1, SIGLEC5, HADHB, HGSNAT, FEZ2, EIF2B3, USP15, SEPTIN11, SUCNR1, AP1S2, PLSCR1, ICAM1, TMEM50A, SGMS1, PSAP, CCL5, TMBIM1, MYD88, IDH2, FCN1, ETHE1, DRAP1, CHCHD6, ALDH3B1, TSPO, H2AC20

Column: 41467_2023_37425_MOESM6_ESM.xlsx-4dpi_TREm2_vs_CD163_MRC1--Unnamed_0
Caption: Differential expression analysis of **4**  Supplementary Data 4
Genes (614): GPR34, CST3, YJEFN3, PSMB8, SPINT1, MAP3K8, SLC2A5, IFIT2, CXCL8, OAS1, CPM, CREG1, PLD3, BTN2A2, CCRL2, PRDX6, RETN, NAAA, NR1H3, MX1, COMMD1, NMI, IFIT5, RABGAP1L, TMEM14A, CYP27A1, PCBD1, MT1E, USP15, FGR, NFKBIA, SRSF5, RTF2, KCNH7, RARRES1, ASAH1, SMAP2, TUT7, ADAMDEC1, HTRA1, IFI16, CD52, ATRAID, COXFA4L3, CREM, DBI, GBP7, LAIR1, SP100, AP2M1, OSBPL11, RNF114, RASSF5, SASH3, CMTM1, PLTP, IFIT3, DGAT2, MPP1, PRDX5, PLAAT4, PSMB10, PHF11, CSF1R, RSRP1, TAF7, ISG15, SCGB3A1, IFI27, PHLDA2, CFLAR, CYSTM1, PZP, SAMD9L, SLC7A8, CTSB, SNX5, RHOH, ATP5MC3, COPRS, MS4A4A, TNIP1, EHD1, TMEM59L, BCL2A1, STK17B, CNDP1, CRIP1, STK17A, FOSL2, YIF1B, IGFBP7, MAP1LC3A, LITAF, TLR2, APOL6, APOBEC3D, TCEAL9, MFSD1, BIRC3, PTPRCAP, SLC38A6, CXCL10, GPR65, APOBEC3H, MMP14, KLF2, ANXA1, CD300A, PSTPIP1, COX7A1, SPATS2L, VASP, RHOA, SYK, APOL2, CSRNP1, MBD3, BTG1, IDO1, CD14, CHIT1, IGFBP4, OAS2, CIAO2A, ATG3, ANXA3, NDFIP1, SCARB1, CTSC, NT5C3A, TRIM22, RSAD2, MT2A, HCLS1, RGS19, G0S2, GLMP, TNFAIP6, DTX3L, CSTB, SYF2, CYB5A, DBNDD2, SLC25A37, BHLHE40, DHX58, LYN, HNMT, TGFBI, CCDC88A, MGLL, MINK1, SLFN5, FMNL1, COX5A, HEXB, TMEM37, TNFSF10, HIF1A, HERC5, CASP1, MGAT1, S100A8, TPP1, CORO1A, ARRB2, ETHE1, TXNIP, MS4A7, CAMK1, CYBRD1, TUBA1A, LXN, CD81, WBP1L, CHCHD10, DEK, ANTXR2, CDC26, SAMD9, MORC3, PEPD, IL2RG, ACP5, CD4, ICAM3, OSM, PSAP, COXFA4, SCARB2, RGS2, AKIRIN2, NCF1, TSC22D4, PSMB9, PAK2, MRC1, SORBS3, CHCHD6, SCN2A, TSPAN4, CPVL, LIMD2, IRF9, HSPB1, HOPX, EVI2B, FAM241A, PDE4B, RARA, FAM20C, BLVRB, VCAN, RTP4, SAT1, PTGS2, RAB5C, IQGAP2, UBE2L6, WIPF1, LAT2, LTB, TNFRSF1B, TRIM5, CITED2, SLC2A3, HEBP1, DAZAP2, TNFSF13B, ELF1, PRR13, IFI35, IGSF6, DNASE2B, AKR1A1, UPP1, MOV10, CYTH4, EZR, GPNMB, TMEM14B, HACD1, SDC2, MCEMP1, CEBPB, DPP7, KCTD12, LY86, SYNGR2, TRIM25, STX3, ISG20, AP2S1, HIPK1, SELL, SOCS3, SMCHD1, TUBB, MARCO, CD164, GBP3, NFKB1, TMEM140, DYNLT1, IRF2, STX11, IL4I1, PSME2, MSRB1, SERPINB1, WTAP, EWSR1, CCL4L1, SRGN, RNF213, NUCB1, TNF, HEXA, FTL, ZC3HAV1, TRAFD1, APP, TMEM123, IL1RN, HBEGF, DDX3X, KLHDC8B, CLEC2B, CDC42SE1, FCN1, TUBB6, PLAC8, SERPINB10, ZNF267, KCTD14, GPX4, SEMA4A, MYO1G, TANK, SLC31A2, PLEK, MXD1, UBE2B, RIGI, IRF1, DAB2, CSF3R, RAB32, SMPD1, SP140, ATP5IF1, HACD4, EIF2AK2, COLEC12, DEDD2, IL15RA, GABARAPL1, LAP3, NENF, EFHD2, PMAIP1, TNFAIP3, RALB, CTSA, IFNGR2, AKR1B1, ADAR, PNRC2, DNASE2, CD274, IDH1, SLC11A1, TMEM86A, ZNFX1, IFI44, PPP1R15A, PSME1, FOLR2, GSTP1, NIBAN1, NEK6, ADAP2, HMGN4, SMPDL3A, NBN, NPL, LRP1, RASSF2, CALM3, SOD1, GIMAP4, GET1, AKR7A2, LCP2, PCGF5, CPQ, SPNS1, HADHB, RNF149, PPP1R35, NXPE3, MSR1, SYNGR1, RGS10, VSIR, RGS1, USP3, LGMN, RMDN3, GLUL, STAB1, SCP2, LIMK2, FCGR1A, NDUFS7, GPX1, GSTM4, TCN2, ERO1A, GSN, SEC14L1, FDX1, CCL18, MYD88, S100A4, CTSD, SCPEP1, OXER1, ACSL1, TIMP1, ACTR3, PIK3AP1, PRTN3, TMED10, GZMB, DHRS9, MMP2, PLP2, ABHD12, MANF, TREX1, DDX60L, HERC6, NAPA, STOM, DDIT3, SOD2, GM2A, SP110, TGM2, GLIPR2, MS4A6A, VIM, LTC4S, FPR1, PLA2G4C, HCK, SSR1, ABTB1, FCGR2B, NCF2, PRCP, MIER1, LST1, FUCA1, CCL8, PXN, CD3E, IL1B, TREM2, AIM2, N4BP1, SNAPIN, OGFR, PARP14, SLC25A43, ABHD2, RNF145, LMNA, OAS3, RASGRP2, SCN1B, CCND3, SLC16A3, PLSCR1, CAPG, IL6R, SKIL, MAT2A, PM20D2, DDX60, CISH, P2RY13, CLEC12A, CD36, CKB, CD9, CD37, CD59, UQCC5, PPP1R18, UBE2D3, ANP32A, CXCL3, RAB13, CCL2, ADA2, CIRSR, TNFRSF21, BCL3, CAMP, RELA, C3, TMEM35B, CNRIP1, MX2, STAT1, SLCO2B1, PSMB5, NDUFS8, APOE, FAU, CSF2RB, PTAFR, UPK3A, JUNB, CGAS, HCST, AP1S2, GNS, CEACAM5, HMOX1, PRKCSH, NRP2, NADK, SDC3, BAZ1A, CTSL, VAMP8, SGPL1, CD63, ATP5PD, COLGALT1, CTSZ, CTSH, APOC2, BTG2, GLRX, ACAD10, PYCARD, MAP1LC3B, WBP2, COMT, HMGN3, GMFG, DUSP6, RNF19B, BID, RDX, SCIMP, MCL1, EPSTI1, DYNC1I2, MYL12B, MBOAT7, UCP2, PRSS55, LAMB2, OASL, IL10, PRDX1, RIPK2, CYBA, NKG7, APBB1IP, IFIT1, C1QB, CMPK2, PML, FLOT1, TMEM176B, PTBP3, PLAAT3, SPI1, CD68, SHISA5, CXCL11, PRDX3, FABP5, NUB1, SAT2, ETS2, PGD, APOC1, ID2, HSD17B14, ARHGAP18, TNFRSF10A, LILRB4, NPC2, PLA2G2D, HSH2D, CD38, CD93, IFI44L, PIM3, ALDH1A1, DRAM1, GRN, IRF7, CKLF, ITGAX, ECM1, CFP, RAC2, C1QC, PEBP1, ALOX5AP, GPSM3, NAGK, EMB, VAT1, PLBD1, SNX1, R3HDM4, CLEC4A, MPC2, FABP4, PGS1, AZU1, JUN, GSTK1, APOBEC3A, HPCAL1, ST3GAL4, CYRIA, GADD45B, LAMP1, S100A9, YPEL3, LFNG, LGALS3, ZFP36, CFD, PMP22, PLA2G15, PTPN1, CCL3, RBCK1, NHERF1, GPR84, LIPA, EML4

Column: 41467_2023_37425_MOESM6_ESM.xlsx-TREM2_4dpi_vs_-5dpi-Unnamed_0
Caption: Differential expression analysis of **4**  Supplementary Data 4
Genes (795): MBP, STAMBPL1, CXCL8, CNIH4, DIAPH1, ARHGAP18, ST8SIA4, PFAS, JAML, SSU72, COX7B, APOL2, TRAPPC2L, SDC2, RNASE4, BST2, NUDT21, ATOX1, QARS1, ZFP36, RAB11FIP1, HMGN3, RGS1, NDUFA12, CPVL, TNFAIP3, DPP7, IFI6, GTF2H5, DHX58, UQCRQ, TMEM205, CTSL, CXCL10, VAT1, PGAM1, ITPK1, CDA, TXNIP, LILRA5, HERPUD1, LENG8, NDRG2, HMOX2, RIGI, PDLIM1, H1-4, SH3BGRL, CIAO2B, LAMTOR4, ZFAND5, NXPE3, SYNGR1, KPNB1, CCNL1, SLCO2B1, SORT1, SPINT2, EFR3A, HECTD1, ATP6V0A1, ABHD2, WDFY4, AZU1, PSMB2, MCTS1, TTC3, GPR65, CHCHD10, ANKRD10, CKB, CEACAM5, SP100, LILRB4, RIN3, ITGB5, CD4, PLAAT3, FCGR2B, MRPS18C, CST3, PPP1R15A, DAZAP1, PSMC2, DNPEP, PLA2G2D, KLF10, PHB1, IFIT1, GIMAP4, NICOL1, GTF3C6, PSMA1, IQGAP2, LY86, SNX8, TM6SF1, IFI44, AIM2, VIM, C5AR1, PDLIM5, LCP1, TM2D1, PNKD, MX1, ALOX5, PRKACB, LRPAP1, BIN1, IRF7, GPBAR1, ILK, ECI1, STMP1, OTUD1, DSTN, DYNC1H1, RGS2, RACK1, IGSF8, LGMN, APOC2, CNPPD1, ATP6AP2, LRP1, NCAM1, GMFG, CD86, HSPA5, SMAP2, CD163, LTA4H, CTTNBP2, CHIT1, FIS1, RNF181, MGMT, OAS3, PRTN3, DBNDD2, HSPA8, SELENOT, ATP1A1, ELOC, ZSCAN18, ADCY7, H2BC12, METRNL, RAB11FIP5, CSRNP1, HDLBP, KLF6, ACSL4, MSRB1, TMBIM1, CD5L, KTN1, IGSF6, TXNL4A, LAIR1, GATM, MZT2B, ADRB3, P2RY12, DNASE2, ATP1B3, CLIC2, ADGRE2, RB1, CAST, CD300A, TLN1, DCXR, TSPAN14, CCNI, USP36, CD47, EIF2AK2, PDE4B, MAGOHB, CD36, ZFHX3, AIMP1, GAPDH, TPD52L2, CD52, SNRPD2, AP1S2, FRMD4B, FYTTD1, NME2, RAB8A, LAMP1, SRRM2, PAK2, HSP90B1, UNC93B1, UQCC2, ADGRE5, CYB5A, NKG7, ENTPD1, APLP2, ZC3H13, IL18, MS4A6A, RHOA, HIPK1, FYB1, SUB1, JUN, CISH, H2AC20, ANTKMT, SCN2A, MAOA, DRG1, TAGLN2, SHTN1, DRAM1, LSM2, TMEM50A, JUNB, LILRA6, PNN, PCYOX1, GLMP, SEC11C, CTNNA1, CXCL16, RNF149, CKS2, NAP1L4, SSR2, MRPL42, LDHA, APOBEC3H, MARCKSL1, IFI35, HSD17B14, CLEC12A, SNRPC, SUCNR1, APOBEC3D, ABCA6, PARM1, HIF1A, ATL3, PRPF8, TECR, SLC25A6, GIMAP7, COMMD1, UBXN1, RNF13, FTL, ANTXR2, GPAA1, S100A10, CDH1, GNB4, LST1, VAMP8, PLCD1, AKR1B1, ITGB1, RAMP2, MYO1C, NDUFB8, OSBPL8, ACAP2, GSAP, AQP3, RILPL2, FOS, SF3B6, COX7A2, CCL5, PEPD, NUCLEOLIN, SELL, PSME2, ARHGAP22, FN1, AIG1, APOC1, A4GALT, TMEM167A, AP3S2, CLTC, ID2, CRIP2, LY96, HERC6, SCGB3A1, RNASE6, SNRPE, SERPINA1, ISCA2, PSMA2, SDC3, DAP, ROCK1, DYNLT1, SAMD9L, SQSTM1, NCBP2, ADAM15, SERPINB10, DOK2, CD44, PLXNC1, PLEK2, ABCG1, TUBB, WASHC5, EIF3L, EXOSC1, OAZ1, STAT1, CD59, SORBS3, BRI3, LILRA3, MRPL20, PSMB9, MARCKS, HAT1, AP1B1, NFATC2, CYP2S1, EZR, SNU13, PLD3, TNF, EEF1A1, CTDSP2, PROS1, UBE2L6, CD93, HACD4, LAT2, SNX3, HTRA1, TSPO, CCL17, MARCHF6, PSMA6, IL6, IFNB1, CD9, IPO5, ITPRID2, ADA, PLAU, PLTP, PLAC8, IFIT5, DUSP1, CLDN1, MRPS33, UHMK1, NMI, DDX60, SERPING1, CDKN1A, PSMA7, LITAF, STAG2, CAMK1D, SUMO3, NAAA, NDRG1, RNASET2, CASP1, ACP5, MPC2, GABARAPL2, DDB1, RELL1, APOL6, NDUFS2, NFKBIA, PLEC, NAPA, AXL, PABPC1, VPS13C, RGS10, RNF213, SEPTIN11, RASSF4, RPN1, MRPL17, RAB31, BNIP3L, PADI2, CRIP1, PALLD, PEBP1, APP, PZP, ADGRG5, MOB3B, DST, AK2, BCL2A1, TYMS, DUSP2, PTPRE, SEL1L, CLIC4, PTGER4, EGR1, PPT1, MYH9, LCN2, ADAR, CAMKK2, COXFA4L3, VDAC1, TNFSF13B, UBL5, ANXA11, LSP1, TIPE2, ZDHHC1, DBNL, APOE, RASA1, TMEM14A, HNMT, CIMAP1B, MRPL57, CREG1, MOB4, SLC25A3, CD69, IFI44L, IRF1, APOBEC3A, PRKDC, ACP2, NCKAP1L, CCL2, SLFN5, YBX1, RTN1, SLC2A3, ACO1, PELI1, SLC11A1, IGF1, NOP10, ANKH, CYFIP1, CHORDC1, TPPP3, C1QB, COMMD9, FCGR1A, VTA1, FCHO2, DAB2, LIMD2, TMX4, NCOA7, ESYT1, CCDC88A, PAK1, ZNHIT1, ZFYVE16, IRF9, NIBAN1, B2M, PTTG1IP, CBR1, SCN1B, DNAJC10, GBP3, TIMP1, SHISA5, PMAIP1, CCT6A, CTSC, RNF103, INPP5F, TFEC, CCL4L1, ACTR2, SLAMF9, LSM6, MAFB, GSN, CHI3L1, ALOX5AP, SNRPB2, UCP2, ELOA, HCK, FOSB, RAB13, FLNA, GAS7, TSPAN4, H2AC6, LTC4S, P2RY13, PRXL2A, RBX1, G0S2, STAU1, ITSN2, ACTB, NT5C3A, CAMP, SELPLG, SLC25A37, NIFK, VPS29, HEXB, NCF4, CBX6, MCFD2, GAS6, CMPK2, MAP3K8, SLC39A10, MRC1, C1QC, GOLGB1, NDUFA5, H1-0, HMOX1, TEP1, RGCC, AKR1A1, UPK3A, PSMB8, ALCAM, CEP85, PLOD2, FCN1, DDIT4, BAX, PLAAT4, LMNA, RAB7B, SLC44A1, ATP5F1C, JAK1, WASF2, CD274, ENY2, COLEC12, UBE2L3, NR4A1, TGFBR1, GZMB, SESN3, SLAMF8, LIPA, PRRC2C, OGDH, NECAP2, SIGLEC5, LPL, MX2, PML, NDUFA2, ZC3H10, VPS25, OAS2, AGA, PSMF1, TMEM123, HEXA, TUBB6, EXOC5, MPZL1, SELENOH, ARHGAP30, GLRX, ATP5F1A, CIITA, RSAD2, TNFSF10, OTULINL, GPR162, ERH, YWHAH, ACAD10, CXCL3, IL13RA1, G3BP2, CYBA, RARRES1, KCNH7, FTH1, SP110, CD38, FKBP2, RSRP1, WDR91, HCST, TMOD3, MLEC, CLEC2B, CHCHD6, ANO6, MICAL1, DCHS1, RASGEF1B, BTG1, EMC7, LLPH, SOCS3, IFIT3, LRRFIP1, DNAJC25, PM20D2, GPNMB, AKAP9, PLXDC1, TRPV2, NDUFV3, CSF1R, TGFBI, FAM107B, VRK3, ARFGAP3, IER3, THBD, RNF145, TUBA1A, SOD2, OAS1, IL1B, CPM, ADH5, LILRA1, SLC38A6, LACTB, PSMD11, NINJ1, ARNT, CYP27A1, STAB1, CCL18, SPATS2L, AP2S1, CSTB, CD14, RAB32, IFIT2, CD58, DPYSL2, CITED2, PRR13, TMBIM6, SMPDL3A, DDX17, IDO1, TYROBP, PID1, H2AJ, CALCRL, ITGAX, MRPS21, ACTG1, ACTR3, TMEM243, CALM3, PRKAR1A, S100A2, XAF1, FGL2, IMPDH2, ISG20, PSME1, ENO1, GADD45B, SRGN, DOCK8, BACE2, TRIR, CD68, SUPT4H1, SLC25A24, AKR7A2, NANS, NDUFB4, TAX1BP1, IGFBP7, C3, PDCD4, HERC5, SLC2A5, ATG12, PSMA5, CCL3, MSN, CSF3R, IL10, ID3, GSTO1, ELMO1, ADAMTSL4, SERP1, CD40, CD46, NR1H3, AHNAK, CIRSR, H2BC5, MTHFS, CHCHD2, LPIN2, PGD, ANXA5, INSIG1, PFDN1, VCP, PTPRCAP, PIK3CG, CHMP5, ATP2B1, RETN, IQGAP1, OASL, ATP5F1E, SOD1, AHNAK2, CFD, SCARB2, PIN4, NRP1, OSM, SLC6A6, SCARB1, SAP18, HNRNPH2, RBPJ, GLRX5, CCR2, COMT, ST6GALNAC4, ADAM9, CMTM1, CST7, PLIN2, TMEM176B, SYK, COA6, ABRACL, CD48, MOSPD2, FOLR2, SAT1, GPR34, EPSTI1, LTB, MPP1, CMTM6, MYO5A, PLSCR1, PLCB2, TMSB10, EEF2, CD82, PHF11, WDR13, ISG15, ADAMDEC1, TAF10, MRPL14, NDFIP1, IFI27, RNF167, SIGLEC1, MRPS22, CCDC50, LGALS3BP, MAMDC2, RAB11A, TMEM35B, SNX29, GPR183, IFI16, CTSD, AKAP13, CD74, DAPK1, TSC22D3

Column: 41467_2023_37425_MOESM6_ESM.xlsx-CD163_MRC1_4dpi_vs_-5dpi-Unnamed_0
Caption: Differential expression analysis of **4**  Supplementary Data 4
Genes (419): BNIP3L, AHNAK, CCL2, SLC25A43, CD151, CREG1, CEP85, ARF6, LY96, LGALS3, SIGLEC1, ENSA, HINT2, NFKBIA, AIG1, ENO3, PEX16, SVIL, ACO1, CYP27A1, ARL6, SPATS2L, UNC93B1, CD44, APOL2, IFIT1, STMP1, CD48, ITGAX, MRC1, TOMM40, BRI3, RNF145, BBLN, CD177, NDUFB3, TMEM97, PECAM1, TMEM176B, OAS3, CCL3, NDUFB4, FN1, STMND1, DAZAP2, CHIT1, CTSD, BCAP31, DNPEP, ARHGEF28, CIRSR, TUSC3, CD9, FOLR2, DNASE2B, PVRIG, ODAD3, LSP1, PLTP, LSM6, PFN1, LY86, MINK1, MYDGF, ETHE1, MICAL1, FOSB, CCL18, SLFN5, IFI44L, PABPC1, PLAC8, ADAMDEC1, RAC2, CLEC2B, VSIR, IGF2R, VSIG4, MARCKSL1, IFIT2, SERPING1, H2AZ1, SLAMF9, CD46, MCL1, IL1B, FFAR4, S100A9, CAMP, EGR1, TECR, M6PR, CACNB4, SLC29A1, CFP, APOE, FTH1, DUSP6, VAMP5, SHISA5, CCNI, IFIT3, C1QC, ATOX1, HYPK, NPM1, DYNLT1, SLC25A6, LAMTOR5, FTL, TNFAIP3, APOC2, C1QB, MLEC, PEBP1, NSA2, SLIRP, SMCO4, FBXO10, RNF103, PMAIP1, GPBAR1, NAAA, TRPV2, LDLRAP1, ABCG1, PLBD1, RNASE6, GALNT12, FUOM, GPCPD1, SIGLEC5, AP1S2, EIF4A2, FPR1, CDH1, SH3BGRL, ADAR, AIM2, HMGN3, NT5C2, IFI44, PPIC, TNFSF13B, MZT2B, MRPS15, NMI, RNF213, EPSTI1, NME2, TIMP1, HIF1A, SLC44A2, CLIC4, EEF2, CCR1, SCN2A, UBASH3B, APOL6, APOBEC3A, AXL, PFAS, APMAP, OTUD1, UCP2, IRF8, IFI6, MATN2, TUBA1A, SCGB1A1, BHLHE40, HMOX1, MT1E, JUNB, ARHGAP18, SRGN, SUB1, H2AC20, CYB5R3, CHI3L1, DAZAP1, RAB8A, DHX58, CHCHD2, OAS1, ELOA, GPR183, POLR2E, MOCOS, CSTB, UBE2L3, IRF7, NFAM1, COXFA4L3, PLXNB2, LDHA, PSME2, RSAD2, PZP, PLAAT3, EEF1B2, PTGDS, FER1L6, PDLIM1, SLC25A37, VMO1, MS4A6A, IFI27, ATP5F1E, BTG1, RPN1, LGMN, TTC3, CD52, KCTD12, CLEC12A, NUDT16, CD63, S100A8, CDKN1A, CASP1, PROS1, PKIB, PML, ARL6IP4, ZNFX1, SMC6, PLA2G2D, MCM7, ICAM3, GCA, HSPB1, PTPRCAP, HERC5, FOS, CD69, A4GALT, FYB1, PPP1R15A, PET100, CIMAP1B, ZDHHC3, NXPE3, PTGER4, ADGRE1, VCAN, TUBB2B, CCND3, OAS2, LBHD2, COMT, STAT1, LRPAP1, FCGR1A, SMYD2, MPEG1, GSN, CMPK2, IDO1, CDKN2B, MCEMP1, KCNH7, CXCL8, MRPL53, MAFB, RHOA, CTSL, NINJ1, MT2A, PSAP, CCL5, APOBEC3H, RNF167, PAK1, YBX1, ZFP36L1, RASSF4, TSC22D3, LGALS3BP, H2AC6, DBNDD2, ALOX5, DHCR24, XAF1, IDH2, GPD1, RASSF2, MBP, KLF6, FLNA, ZFP36, UBE2L6, SHTN1, DOK2, BEX4, CTSB, PRKDC, HBEGF, ITGA5, PLIN2, GLRX, CCL24, EIF2AK2, NEIL2, OASL, SCGB3A1, AQP3, NIBAN1, CD86, TMED9, SAMHD1, ZNF483, JUN, GSTO1, GZMB, NAPA, SDC2, CORO1A, RARRES1, TSPO, DDIT4, ACAD10, IFI27L2, SEC61G, SUPT4H1, BCL2A1, GPX4, GADD45B, WDR13, ANXA5, IL7R, ALOX5AP, IGSF8, ZC3H10, ABI3, NRP2, ESYT1, CPM, SAMD9L, MX2, RHBDD2, CSF3R, CITED2, GBP3, FIS1, COX7B, IER3, CFD, ADGRE5, CEACAM5, CCDC50, VPS13C, HIPK1, FIG4, CPVL, TMX4, WLS, SLC6A6, SP110, TMEM123, ABCA2, ATXN10, OSM, AWAT2, EEF1A1, B2M, LRP1, MRPS23, PSMB9, CALM3, ISG20, CCL4L1, APP, CYBRD1, PACSIN3, GIMAP4, ISG15, G0S2, PTTG1IP, AKAP9, RIGI, IFI16, DCTN3, TREM2, CD74, EIF3L, MX1, CXCL10, LILRA5, HSD17B14, DDRGK1, MPC2, SOD2, LIMCH1, SLC1A5, CLEC4E, MARCO, ZFYVE16, MYO6, THBD, SLCO2B1, SYNGR2, CSF1R, DST, SP100, NOP10, CXCL3, SNRPG, DDX60, PLAAT4, ACP5, TMEM91, PLD3, H2AJ, PARP14, HYCC1, APIP, CD36, ANXA1
